Gene lists read by software from the paper's tables and supplementary files (Rummagene). Names were converted to human gene symbols, whatever the organism studied; row order is not kept.

Genes (5): GAPDH, MT-CO3, MT-ND1, MT-ND4, MT-ND5
Column: 13023_2025_3639_MOESM1_ESM.docx-1-MT-ND1

Paper: PMC11912596
